Paper: PMC11418993
Gene lists read by software from the paper's tables and supplementary files (Rummagene). Names were converted to human gene symbols, whatever the organism studied; row order is not kept.

Column: media-3.xlsx-S0-Table
Genes (14): PSMD1 RPS13 RPS15 RPS16 RPS17 RPS18 RPS19 RPS20 RPS21 RPS23 RPS24 RPS25 RPS26 RPS5

Column: media-3.xlsx-S18-Unnamed_7
Genes (1006): ABCA1 ABCC3 ABCC4 ABCC5 ABHD15 ACER3 ACSL1 ACSL3 ACTR3 ADAM17 ADAM28 ADAM9 ADAMTS17 ADAP2 ADAR ADARB1 ADCY3 ADGRB3 ADGRG1 ADK AFF1 AFF3 AGAP1 AGFG1 AGPAT3 AIG1 AKAP9 AKR1A1 AKR1B1 ALCAM ALDH2 ALG13 ANK2 ANK3 ANKH ANKMY1 ANKRD28 ANKRD44 ANKRD6 ANKS1B ANKUB1 ANOS1 AOAH APBA2 APC APLP1 APMAP APOE APPL1 APPL2 ARB2A ARHGAP12 ARHGAP18 ARHGAP21 ARHGAP22 ARHGAP25 ARHGAP26 ARHGAP30 ARHGAP32 ARHGAP6 ARHGEF10L ARHGEF12 ARHGEF6 ARID5B ARMH4 ARRB1 ARSB ASAH1 ASAP1 ASB3 ASCC3 ASTN1 ASTN2 ATF6 ATG5 ATG7 ATM ATP11C ATP13A3 ATP1B3 ATP2B4 ATP2C1 ATP6AP1 ATP6V0A1 ATP6V0D1 ATP6V0E1 ATP6V1B2 ATP6V1C1 ATP8B1 ATP8B4 ATXN7 AUTS2 AVL9 AXL AZIN2 B2M B3GNT5 B4GALT1 BASP1 BAZ2B BCAT1 BCL2 BCL2L1 BCL6 BCLAF1 BCO2 BEX1 BEX4 BHLHE41 BICD1 BICRAL BIN2 BLNK BMP2K BNC2 BRAF BRD10 BRI3 BRWD1 BTG2 C12orf75 C1QA C1QB C2CD5 C3 C3AR1 C5AR1 CAB39 CACNA1A CACNA1D CACNB4 CADM1 CALM1 CAMK1D CAMKMT CAPZB CASK CASS4 CCDC146 CCDC200 CCDC30 CCDC50 CCDC6 CCDC7 CCDC91 CCK CCL2 CCL3 CCL3L3 CCL4 CCL4L2 CCM2 CCNH CCSER1 CD14 CD53 CD58 CD69 CD74 CD81 CD83 CD84 CD86 CD9 CDC14A CDH23 CDK14 CDK17 CDK6 CDKN1A CEBPA CEBPB CEBPD CECR2 CENPP CEP192 CERS6 CERT1 CH25H CHD7 CHIC2 CHPT1 CHST15 CHSY1 CHSY3 CKB CLCN5 CLEC2D CLEC7A CMKLR1 CNPY3 COMMD1 CORO1C CPA6 CPB2 CPEB4 CPED1 CPM CPVL CREBL2 CREBRF CROCC CSF1R CSGALNACT1 CST3 CTBP2 CTNNB1 CTNND2 CTSB CTSS CTTNBP2 CTTNBP2NL CX3CR1 CXADR CXCL16 CYBRD1 CYFIP1 CYP27A1 CYTH1 CYTH3 DAAM1 DAGLB DCLK2 DCP2 DDX3X DENND11 DENND2B DENND4B DENND4C DENND6A DEPTOR DGKH DGLUCY DHRS9 DHTKD1 DIAPH2 DICER1 DIP2A DIP2B DIP2C DISP1 DLEU7 DLG2 DNAAF9 DNAJC1 DOCK3 DOCK5 DOP1B DPP6 DPYD DSCAM DTNA DUSP1 DUSP16 DUSP22 DYNLL1 EBI3 EDA EEF1A2 EEFSEC EGR1 EGR3 EHD4 EIF1B EIF2AK2 EIF4G3 ELAVL4 ELF1 ELF2 ELL2 ELMO1 EMB EML1 ENG ENO4 ENSA EPN2 EPS15 EPSTI1 ERCC6L2 ERGIC1 ESRRG ESYT2 ETS2 EXT1 EYA2 FAM107B FAM13A FAM149A FAM168A FAM177B FAM20C FAM222B FARP1 FAU FBXO42 FBXW7 FCGBP FCGR1A FCGR2A FCHSD2 FDFT1 FGD4 FGGY FHIT FILIP1L FIRRM FKBP15 FKBP5 FLT1 FMN1 FMNL2 FNBP1 FNBP1L FNDC3B FNIP2 FOLR2 FOS FOXO1 FOXP2 FRMD4A FRMD4B FTH1 FTL FYB1 GAB1 GADD45B GAK GAL3ST4 GALNT2 GARNL3 GAS7 GGA1 GGA2 GGT7 GGTA1 GIMAP8 GLDN GLIS3 GLRX GLUL GMDS GNA13 GNB4 GNG3 GOLIM4 GOLM2 GPATCH2L GPD2 GPNMB GPR183 GPRIN3 GPX1 GRAMD4 GRB2 GRID2 GRIK1 GRK5 GSAP GSDME GSE1 GSN GSR GTF2I GUK1 GYPC H2AC6 H2BC18 HAVCR2 HDAC9 HECTD2 HECTD4 HEG1 HERC2 HERPUD1 HIBADH HIF1A HIP1 HIVEP3 HK2 HM13 HNMT HNRNPH1 HNRNPR HPCAL1 HPS3 HS2ST1 HS6ST1 HSP90AA1 HSPA1A HSPA8 HSPBAP1 HSPH1 HTRA1 ICA1 ICE2 ID2 IER2 IER3 IFI44 IFI44L IFI6 IFNGR1 IFNLR1 IGF1 IGF1R IGF2R IGSF21 IKZF1 IL17RA IL1B IL1RAP IL6ST INPP5D INSYN2B IQGAP2 IRAG2 IRAK1 IRAK2 IRAK3 IRF8 IRS2 ITGA9 ITGAL ITGAM ITGAV ITGAX ITGB2 ITGB5 ITM2B ITM2C ITPKB ITPR1 ITPR2 ITSN1 IVNS1ABP JAK1 JARID2 JAZF1 JDP2 JUN JUNB KAT2B KBTBD12 KCNIP1 KCNMA1 KCNQ1 KCNQ5 KDM7A KHDRBS3 KIF16B KLF12 KLF6 KLHL18 KLHL6 L3MBTL4 LARP7 LATS1 LCP1 LCP2 LDLRAD4 LGALS9 LIMD1 LIMS1 LINC02798 LIPA LIPC LIPG LITAF LMO2 LMO4 LOXL3 LPAR1 LPAR6 LPL LPP LPXN LRIG1 LRRTM4 LTBR LTC4S LUZP1 LYN LYVE1 MACROH2A1 MAF MAFB MALT1 MAML3 MAP2K6 MAP3K14 MAP3K2 MAP4K3 MAP4K4 MAPK9 MAPKAP1 MARCHF3 MARCKS MAX MB21D2 MBD2 MBD4 MBD5 MBP MCAT MCF2L2 MCL1 MCM3AP MCTP1 MDM4 ME2 MED12L MEF2A MEF2C MERTK MFHAS1 MGAT1 MIB1 MICOS10 MINDY2 MINK1 MIS18BP1 MITF MKNK1 MLLT11 MPRIP MPZL1 MRC1 MRC2 MS4A6A MSR1 MTMR10 MTURN MTUS1 MUC20 MVB12B MX1 MX2 MYO1E MYO1F MYO5A MYO9B N4BP2L1 NAA15 NAA50 NAGK NAIP NALF1 NAMPT NAP1L1 NASP NAV2 NAV3 NCEH1 NCF2 NCK1 NCK2 NCKAP5 NCOR2 NEDD4L NEDD9 NFE2L2 NFIA NFKB1 NFKBID NFKBIZ NFX1 NHSL1 NIBAN1 NIN NLGN4Y NLK NLRP1 NLRP3 NPAS3 NPC1 NPC2 NPL NPTN NR3C1 NR3C2 NR4A2 NR6A1 NRG1 NRIP1 NRP1 NSMAF NSMCE2 NTM NUDCD3 NUDT3 NXN OGFRL1 OLR1 OPA1 OPRM1 ORC2 OSBPL11 OSBPL3 OSBPL6 OSBPL8 OSTF1 OTUD1 OTULINL P2RY12 P2RY13 P3H2 P4HA1 PADI2 PAG1 PAK1 PAK2 PALD1 PAQR3 PARP14 PARP9 PARVG PAXBP1 PBX3 PCED1B PCLO PCMTD1 PCNX1 PCNX2 PCSK5 PDE3B PDE4B PDE4D PDE5A PDE7A PDE8A PDE9A PDGFB PDGFC PDK3 PDK4 PDPN PDXK PEAK1 PEBP1 PELI1 PELI2 PER1 PGCKA1 PGM5 PHF3 PHKB PICALM PID1 PIK3AP1 PIK3CD PIKFYVE PILRA PIP4K2A PIP5K1B PKN2 PLA2G15 PLA2G4A PLA2G7 PLAT PLAUR PLCG2 PLCL1 PLCL2 PLCXD3 PLEC PLEK PLEKHA2 PLEKHO1 PLP1 PLPP1 PLSCR1 PLXDC2 PMEPA1 PNRC1 POLR1C POT1 PPARG PPM1H PPP2R5E PPP6R2 PRDM11 PREX1 PRKACB PRKAG2 PRKCA PRKCD PRKCE PRKDC PRKRA PRKRIP1 PRKX PRPF38B PRR14L PSAP PSMA1 PTAFR PTEN PTK2 PTPN14 PTPN4 PTPRE PTPRG PTPRM PYGL QTMAN RAB11A RAB1A RAB20 RAB31 RAC1 RALGAPA2 RANBP2 RANBP9 RAP1GAP2 RAPH1 RASA1 RASAL2 RASAL3 RASGEF1B RASGEF1C RASGRP3 RASSF3 RBM19 RBM47 REL RENBP RERE RFC1 RFX3 RGCC RGL1 RGS1 RGS10 RGS12 RGS16 RGS4 RGS7 RHBDD1 RHBDF2 RHOB RHOBTB3 RHOQ RILPL2 RIN2 RIN3 RNASEH2B RNF130 RNF145 RNF213 RNF216 RPL14 RPL41 RPS19 RPS2 RPS27A RPS4X RPS6KA2 RPS6KA5 RTTN RUBCNL RUNX1 RUNX2 RYR1 SAMD4A SAMD9L SAMSN1 SASH1 SAT1 SCARB2 SCIN SCLT1 SCMH1 SCML1 SDCBP SDK1 SELPLG SEMA4D SENP6 SEPTIN11 SERINC5 SERPINB9 SESN3 SETBP1 SETX SFPQ SGK1 SGMS1 SGPP1 SH3BGRL SH3PXD2A SH3RF1 SH3TC1 SIGLEC10 SIPA1L1 SIPA1L2 SKAP2 SKI SKIL SLC11A1 SLC15A2 SLC1A3 SLC22A23 SLC25A25 SLC29A3 SLC2A3 SLC2A5 SLC2A9 SLC43A2 SLC4A7 SLC7A6 SLC8A1 SLC9A9 SLCO2B1 SMAD3 SMAP2 SMARCA2 SMYD3 SNAP23 SND1 SNX13 SNX24 SOAT1 SOCS6 SOD2 SORCS1 SOX5 SP140 SPAG9 SPATS2L SPIN1 SPIRE1 SPNS2 SPOPL SPP1 SPRED1 SPTLC2 SPTLC3 SQSTM1 SREBF2 SRGAP1 SRGAP2 SRGAP2B SRGAP2C SRGAP3 SRGN SSBP2 SSBP3 ST3GAL6 ST6GAL1 ST6GALNAC3 STAB1 STARD13 STAT6 STEAP1B STK10 STK17A STK4 STK40 STMN1 STRBP STX3 STXBP3 SUCLG2 SUFU SUSD1 SUSD6 SYAP1 SYK SYNDIG1 SYT1 SYT17 SYT6 SYTL3 TAL1 TANC2 TAPT1 TASL TASP1 TBC1D12 TBC1D22A TBC1D4 TBC1D9 TBCK TBXAS1 TCF7L2 TCHP TENM4 TENT2 TET3 TEX2 TGFB1 TGFBR1 THRB TIAM1 TIGD4 TJP1 TLE4 TLN2 TLR2 TMED10 TMEM144 TMEM156 TMEM163 TMEM178B TMEM51 TMOD1 TMOD2 TMSB4X TNFAIP2 TNFRSF10B TNFRSF1B TNIK TNKS TNRC18 TNS3 TPM4 TPRG1 TPT1 TRANK1 TREM2 TRERF1 TRHDE TRIM14 TRPM2 TRPM7 TRPS1 TSC22D2 TSPAN5 TTC17 TTC28 TTYH3 TXNDC16 TXNIP TYMP UBA6 UBASH3B UBE2E1 UBE2E2 UBE2J1 UBE3A UBN2 UBR3 UBXN2B UGCG UNC5C USP24 USP3 USP36 USP42 USP53 USP6NL UST VAPA VEGFB VHL VMP1 VOPP1 VPS26A VSIG4 VSIR VWA8 WAC WARS1 WDFY2 WDPCP WDR91 WIPF1 WIPF3 WLS WNT2B WSB1 XAF1 XPR1 XYLT1 YAF2 YPEL2 YWHAB ZBTB16 ZBTB20 ZBTB35 ZBTB38 ZC2HC1A ZC3H12C ZCCHC2 ZDHHC21 ZFP36 ZFP36L1 ZFP36L2 ZFPM2 ZHX2 ZMAT1 ZMYND11 ZNF124 ZNF331 ZNF362 ZNF385D ZNF609 ZNF618 ZNF638 ZNF652 ZNF710 ZNF780B ZNF804A ZNF846 ZSWIM6

Column: media-3.xlsx-S19-Table_S19_Overlapping_genes_between_the_DEGs_found_in_SRGAP2C-expressing_macaques_and_lists_of_interest
Genes (46): ABCA7 ABCB1 ADGRB1 ADSS1 ATP13A4 ATP1A4 AXL BFSP1 BGN BHLHE40 CACNA1A CD84 CDCA7 CERS3 CHRNB4 CNKSR3 CNTN4 CNTN6 COL12A1 CYP2J2 DCLK2 EFHD2 EGR1 FOS GRIK1 GRIK2 GRIK4 ITGA8 ITGB5 KCTD16 LAMA2 LRRC32 LSAMP MYH14 NECAB1 NEGR1 NPAS4 PCDH17 SLC47A1 SLC4A4 SPTA1 TKTL1 TNXB TRPM2 UACA ZFP36L2

Column: media-3.xlsx-S19-Unnamed_1
Genes (38): ADAM28 APOE ARHGAP6 AXL C1QA C1QB CCDC200 CD74 CHSY3 EGR1 FOS FYB1 GADD45B GRIK1 HTRA1 IFI44L IL17RA IRAG2 ITGA9 JDP2 JUNB LYN MYO9B PADI2 PDGFB RGS1 RGS4 RHBDF2 RIN2 SLC1A3 SLC2A5 SLC43A2 SRGAP2C STAB1 TRPM2 ZBTB20 ZFP36 ZFP36L1

Column: media-3.xlsx-S19-Unnamed_2
Genes (51): ADAM28 ADAMTS17 ADARB1 APOE AXL BIN2 CACNA1A CD84 CSF1R CTSS DCLK2 EMB GRID2 GSAP GYPC HK2 HTRA1 IFI44L IL17RA IRAG2 ITGA9 ITGB5 MALT1 MAML3 MED12L MYO9B NFKB1 PADI2 PCSK5 PDPN PLEC PLEKHA2 RASGEF1C RASSF3 RGS1 RUNX2 RYR1 SDK1 SLC11A1 SLC1A3 SLC2A5 SLC43A2 SMAD3 SP140 SRGAP2C SYT17 TREM2 TRPM2 ZBTB20 ZFP36 ZFP36L2

Column: media-3.xlsx-S22-Unnamed_2
Genes (2073): AANAT AATF ABAT ABCA13 ABCA4 ABCA8 ABCB1 ABCD2 ABCG2 ABHD17B ABI3BP ACAA2 ACSS3 ACTA2 ACTB ACTG1 ACTN2 ACY1 ADAM11 ADAM19 ADAMTS1 ADAMTS19 ADAMTS20 ADAMTS4 ADAMTS5 ADARB2 ADCY4 ADCYAP1R1 ADD3 ADGRB3 ADGRF5 ADGRG1 ADGRL2 ADGRL3 ADGRV1 ADIPOR1 ADIRF ADM ADORA2B AEBP1 AFDN AFF1 AGPAT3 AGR2 AGR3 AGRP AGT AHI1 AIPL1 AK1 AK4 AKAP12 AKAP9 AKR1B10 AKR1C1 ALCAM ALDH1A1 ALDH1A2 ALDH1A3 ALDH3A1 ALDOC ALLC ALOX5AP AMIGO2 AMPH ANGPT2 ANGPTL1 ANK2 ANKRD26 ANKRD30B ANKRD33 ANKRD33B ANKRD37 ANKRD53 ANKS1B ANO3 ANOS1 ANPEP ANXA1 ANXA2 ANXA4 ANXA5 AOC1 AOC2 APBB2 APC APCDD1 APLP1 APOC1 APOD APOE APOLD1 APP AQP3 AQP4 AQP8 ARC AREG ARGLU1 ARHGAP10 ARHGAP11A ARHGAP24 ARHGAP26 ARHGAP29 ARHGDIB ARHGEF2 ARHGEF26 ARID5A ARID5B ARL14 ARL4A ARL4C ARL4D ARL6IP1 ARL6IP5 ARMC9 ARPC1B ARPP21 ARR3 ARRDC3 ART5 ASAH1 ASB11 ASCL1 ASIC2 ASIC4 ASPH ASPM ATF3 ATF5 ATM ATP1A2 ATP1A3 ATP1B1 ATP1B2 ATP2B1 ATP2B2 ATP5MC1 ATP6AP1 ATP6V0C ATP6V0E1 ATP6V1C2 ATP6V1H ATP8A1 ATRX AURKA AUTS2 AZGP1 B2M B3GALT2 B4GALT1 BAALC BAG1 BAIAP2 BAIAP2L1 BARD1 BARHL2 BASP1 BBC3 BBS4 BBS7 BCAM BCAN BCHE BCL11A BCL2A1 BEND6 BGN BHLHE22 BHLHE40 BHLHE41 BIN1 BIN2 BIRC5 BIRC7 BLOC1S2 BMERB1 BMP4 BNC2 BNIP3 BOD1L1 BRD4 BRI3 BRINP3 BSCL2 BSG BSPH1 BST2 BTBD17 BTBD8 BTG1 BTG2 C11orf96 C1QA C1QB C1QC C1QL1 C1QL2 C1QL3 C1QTNF4 C1R C1S C3 C3AR1 C5AR1 C7 CA1 CA10 CA12 CA2 CA4 CA8 CABP1 CABP2 CABP4 CABP5 CACNA1A CACNA1E CACNA1G CACNA1I CACNA2D1 CACNG3 CACNG5 CADM2 CADM3 CADPS CADPS2 CALB1 CALB2 CALD1 CALM1 CALM2 CALR CALY CAMK2N1 CAMK4 CAMKV CAMSAP1 CAMSAP3 CAPG CAPN6 CARS1 CARTPT CASP1 CASP8 CAV2 CBLN1 CBLN2 CBX6 CC2D2A CCDC112 CCDC13 CCDC136 CCDC141 CCDC152 CCDC181 CCDC60 CCDC80 CCDC9 CCK CCKBR CCL2 CCL20 CCL26 CCL3 CCL5 CCN1 CCN2 CCN3 CCNA2 CCNB1 CCNB1IP1 CCND1 CCNI CCSER1 CCT2 CD14 CD27 CD34 CD36 CD3D CD44 CD47 CD48 CD52 CD53 CD69 CD7 CD74 CD81 CD83 CD86 CD9 CDC20 CDC42 CDC42EP1 CDC42EP4 CDC45 CDCA3 CDCA8 CDH11 CDH17 CDH20 CDH22 CDH6 CDH7 CDH8 CDHR1 CDHR5 CDK1 CDKN1B CDKN2AIP CDKN2D CEACAM1 CEBPB CEBPD CELF3 CELF4 CEMIP2 CEND1 CENPE CENPF CENPU CEP41 CEP89 CFB CFH CFI CFL1 CH25H CHCHD2 CHD7 CHD9 CHDH CHGA CHGB CHL1 CHN2 CHODL CHPF CHPT1 CHRD CHRNA2 CHRNA3 CHST1 CIB1 CITED1 CKAP2 CKS1B CKS2 CLASRP CLCA1 CLCA4 CLDN11 CLDN3 CLDN5 CLDN7 CLEC14A CLEC4A CLIC1 CLIC4 CLRN1 CLSPN CLTC CLU CLUL1 CMYA5 CNGA1 CNGB3 CNKSR2 CNN3 CNTFR CNTN3 CNTN4 CNTNAP2 CNTNAP4 COBL COBLL1 COL11A1 COL12A1 COL18A1 COL1A1 COL1A2 COL21A1 COL23A1 COL25A1 COL2A1 COL3A1 COL4A1 COL4A3 COL4A4 COL5A3 COL6A1 COL7A1 COL8A1 COL9A1 COL9A2 COLEC12 COMMD9 COPZ1 CORO1A COTL1 COXFA4 COXFA4L2 CP CPA6 CPAMD8 CPE CPEB1 CPED1 CPLX1 CPLX3 CPLX4 CPNE4 CPNE5 CPNE6 CRABP1 CRB2 CREG1 CRELD2 CRH CRHBP CRHR1 CRIM1 CRIP1 CRISPLD1 CRISPLD2 CROCC CRX CRY2 CRYAA CRYAB CRYBB1 CRYBB3 CRYBG3 CRYM CSF1 CSF1R CSMD1 CSPP1 CSRNP1 CSRP2 CST3 CST7 CSTB CTBP2 CTBS CTNNA1 CTNNB1 CTNNBIP1 CTSB CTSC CTTNBP2 CUEDC1 CWF19L2 CXCL12 CXCL14 CXCL3 CXCL6 CXCL8 CXCR4 CXXC5 CYBB CYC1 CYCS CYGB CYP1B1 CYP4F12 CYSTM1 DAAM1 DAB1 DAB2 DACT3 DAPL1 DAXX DBI DBP DCAF1 DCBLD2 DCLK1 DCN DCT DCUN1D3 DCX DDAH2 DDB1 DDC DDIT3 DDIT4 DDR2 DDT DDX60 DEFB1 DEFB119 DEPP1 DGKB DHRS2 DHRS3 DHRS7 DIO2 DIP2A DIRAS2 DKK3 DLEU7 DLGAP5 DLK1 DMD DNAH17 DNAH9 DNAJA1 DNAJB1 DNAJB9 DNAL1 DNER DOC2B DOCK10 DOCK8 DOK4 DOK6 DPCD DPH2 DPYSL3 DPYSL4 DRC3 DRD1 DRD2 DRD4 DSP DST DSTN DTNBP1 DUSP1 DUSP2 DUSP26 DUSP4 DUSP5 DYNC2I1 DYNLRB2 ECEL1 ECHDC2 ECM1 EDC4 EDIL3 EDN2 EDNRA EDNRB EEF1A1 EEF1A2 EEF1D EEF1G EFEMP1 EFHD1 EFNA1 EFNA5 EFNB3 EFR3A EFS EGF EGFL6 EGFL7 EGFLAM EGR1 EGR2 EGR3 EGR4 EHD2 EIF2S2 EIF4A1 EIF4E1B EIF4EBP1 EIF5A ELAVL4 ELF3 ELK4 ELMO1 ELMOD1 ELN ELOA ELOVL2 ELOVL4 ELOVL6 ELP4 EMCN EMILIN1 EML2 EMP1 EMP2 EMP3 EMX2 ENC1 ENG ENO1 ENO3 ENPP3 EPAS1 EPB41 EPB41L2 EPCAM EPHA2 EPHA3 EPHB6 EPHX2 EPS8 EPYC ERBB4 ERC2 ERN1 ERO1A ESAM ESPN ESRRB ETFB ETS1 EVI2B EVL EXOC6 EXPH5 EXTL1 EYS EZH2 F13A1 F2RL1 F3 F5 FABP1 FABP12 FABP2 FABP7 FAIM FAM107A FAM107B FAM131C FAM135B FAM161A FAM162A FAM181A FAM181B FAM3C FAM3D FAM89A FAT1 FAT3 FAU FBLN1 FBLN2 FBXO22 FBXW7 FCER1G FCGBP FCGR1A FDFT1 FEZ1 FGF12 FGF13 FGF7 FGFR1 FGL2 FHL2 FHOD3 FIBCD1 FIBIN FILIP1 FILIP1L FLRT3 FLT1 FMN1 FMOD FN1 FNBP1L FNDC9 FOLR2 FOS FOSB FOSL2 FOXC1 FOXJ1 FOXO1 FRMD3 FRMPD1 FRMPD4 FRYL FRZB FSTL1 FSTL5 FTH1 FTL FXYD1 FXYD3 FXYD5 FXYD6 GABARAP GABBR2 GABRA2 GABRA3 GABRB2 GABRD GABRG1 GABRG3 GABRR2 GABRR3 GAD1 GAD2 GADD45A GADD45B GADD45G GAL GALNT13 GALNT18 GALNTL6 GAP43 GAPDH GAS1 GAS2L3 GAS7 GATB GBX2 GCN1 GDAP1L1 GDF10 GDF15 GDPD5 GEM GFAP GFRA1 GHITM GJA1 GJA4 GJD2 GLMN GLP2R GLRA1 GLRA2 GLRA3 GLUL GNAO1 GNAT1 GNAT2 GNB3 GNB5 GNG11 GNG13 GNG3 GNG5 GNGT1 GNGT2 GNLY GOLGA4 GOLIM4 GPA33 GPD2 GPIHBP1 GPLD1 GPM6A GPNMB GPR137B GPR160 GPR179 GPR22 GPR34 GPR37 GPR88 GPSM3 GPX1 GPX3 GRB10 GREM2 GRIA1 GRIA2 GRIA4 GRID2 GRIK1 GRIK2 GRIN2B GRK7 GRM2 GRM3 GRM5 GRM6 GRTP1 GSTM2 GSTM5 GSTP1 GTSE1 GUCA1A GUCA1B GUCA1C GUCA2A GUCY1A1 GUCY1B1 GUCY2D GUK1 GULP1 GYPC GZMA GZMB H1-10 H1-3 H1-5 H2AC15 H3-3A H4C14 H4C3 HADHB HAMP HBEGF HCN1 HCN2 HDAC2 HDC HECW1 HEG1 HERC3 HERPUD1 HES1 HES2 HES4 HES5 HEY1 HEY2 HHATL HHIP HIC1 HIGD1B HINT1 HIPK1 HJURP HK2 HKDC1 HLF HMGA1 HMGB2 HMGCS1 HMGCS2 HMGN3 HMGN5 HMOX1 HNRNPA1 HNRNPA2B1 HNRNPA3 HNRNPH1 HNRNPH2 HOPX HOXA5 HOXA6 HOXA7 HOXB4 HOXB6 HOXB7 HOXB9 HOXC4 HOXC6 HP HPCA HPCAL4 HPN HPRT1 HS3ST3B1 HSD11B1 HSD17B2 HSP90B1 HSPA12A HSPA5 HSPA8 HSPA9 HSPB1 HTR2C HTRA1 HTRA3 HYPK ID1 ID2 ID3 ID4 IDS IER2 IER3 IER5L IFI16 IFI27 IFI27L2 IFI6 IFITM1 IFITM2 IFRD1 IFT27 IFT74 IGF1 IGFBP2 IGFBP3 IGFBP4 IGFBP5 IGFBP6 IGFBP7 IGFLR1 IGSF1 IGSF21 IL17B IL18 IL33 IL7 IMPDH1 IMPG1 IMPG2 INA INAFM1 INHBA INSIG1 INSYN2A IQCK IRF1 IRF2BP2 IRF8 IRF9 ISG15 ISG20 ISYNA1 ITGA1 ITGA11 ITGA6 ITGA8 ITGAV ITGB1 ITGB2 ITGB8 ITIH5 ITLN1 ITM2A ITM2C ITPR2 JAKMIP2 JAM3 JCHAIN JPH4 JPT1 JUN JUNB KBTBD11 KCNA1 KCNA5 KCNAB1 KCNB1 KCNB2 KCNE4 KCNG4 KCNH2 KCNH6 KCNH7 KCNIP2 KCNJ10 KCNJ14 KCNJ2 KCNJ6 KCNK1 KCNK12 KCNMA1 KCNV2 KCTD12 KCTD16 KDM1A KDM3A KDM6B KDR KHDRBS2 KHDRBS3 KIAA0408 KIF13A KIF20B KIF21A KIF21B KIF27 KIF2C KIF5A KISS1R KIT KLF10 KLF13 KLF2 KLF4 KLF5 KLF6 KLK1 KLKB1 KLRB1 KLRD1 KMT2A KPNA2 KRIT1 KRT10 KRT19 KRT20 KRT222 KRT8 L1CAM LAMA4 LAMB1 LAMC3 LAMP5 LAMTOR1 LANCL3 LAPTM5 LBH LCN2 LCP1 LDB2 LDHA LDLR LENG9 LEPR LGALS3 LGALS4 LGI4 LGMN LHFPL6 LHX1 LHX2 LHX3 LHX4 LHX9 LIF LIMCH1 LIN7A LINGO1 LINGO3 LIPA LIPG LITAF LIX1 LMCD1 LMNA LMO1 LMO4 LNP1 LNX1 LONP2 LOXL2 LPGAT1 LPL LRATD2 LRFN2 LRFN5 LRP2 LRP2BP LRRC39 LRRC4C LRRC7 LRRIQ1 LRRTM1 LRRTM3 LRRTM4 LRTM1 LRTM2 LST1 LTBP1 LTC4S LUC7L3 LUM LURAP1L LUZP2 LY6H LY86 LYPD8 LYVE1 LYZ MACROD2 MADCAM1 MAF MAGED1 MAK MAN1A1 MANF MAP1A MAP1B MAP2 MAP2K3 MAP3K1 MAP3K5 MAP4 MAP4K1 MAPT MARCHF1 MARCKS MARCKSL1 MASP1 MATR3 MBD3 MBNL1 MC4R MCAM MCC MCF2L2 MCL1 MCTP2 MDH1 MDK MDM4 MEGF10 MEGF11 MEGF9 MEIS2 MERTK MEST METRNL MFAP2 MFAP4 MFGE8 MFSD11 MGARP MGAT4C MGP MGST1 MID1 MIDN MISP MKI67 MLLT11 MLXIP MMD MMP10 MMP2 MMP9 MNDA MNS1 MPP4 MRC1 MRLN MRPL17 MRPS25 MRPS6 MS4A7 MSI1 MSR1 MT1E MT1G MT1X MT2A MT3 MTCL3 MTHFD2 MTTP MUC1 MUC12 MUC13 MUC2 MUSTN1 MX2 MYADM MYBPC1 MYC MYH11 MYL12A MYL4 MYL6 MYL9 MYLIP MYO10 MYO3A MYO9A MYOF MZT1 NACA NAPB NASP NAV3 NBEA NBL1 NCAM1 NCAN NCAPG NCF4 NCKAP5 NCOR2 NDN NDNF NDP NDRG1 NDRG2 NDRG4 NDST3 NDUFB1 NDUFB2 NDUFB9 NDUFC1 NDUFC2 NEB NEDD9 NEGR1 NEK2 NEK5 NELL2 NES NETO1 NEUROD1 NEUROD2 NEUROD4 NEUROD6 NFASC NFIA NFIB NFIX NFKBIA NFKBID NGB NGF NGFR NGRN NHLH2 NICOL1 NINJ1 NIPAL1 NKG7 NKTR NMB NME1 NNAT NOL3 NOS1 NOSTRIN NOTCH3 NOVA1 NPAS4 NPC2 NPPC NPTX1 NPTX2 NPVF NPW NR2E1 NR2F2 NR4A1 NR4A2 NR4A3 NREP NRGN NRK NRL NRN1 NRP1 NRP2 NRXN1 NRXN3 NSG1 NTM NTNG1 NTNG2 NTRK1 NTRK2 NUDT3 NUDT4 NUF2 NUPR1 NUSAP1 NWD2 NXNL1 NXPH2 NXPH4 NYAP2 OAF OASL OAZ1 OFD1 OGN OLFM1 OLFM2 OLFM3 OLR1 OMG ONECUT1 ONECUT2 ONECUT3 OPN1LW OPN4 OPRK1 OPRL1 OSBPL1A OTOS OTX1 OTX2 P2RY1 P4HA1 P4HB PABPC1 PADI2 PAK3 PAK5 PALMD PAPPA PAPPA2 PAQR4 PAQR9 PARD3 PARD6B PARP6 PASK PATJ PAX2 PAX6 PBK PBXIP1 PCARE PCBP3 PCDH10 PCDH11X PCDH17 PCDH7 PCDHAC2 PCLAF PCLO PCMTD2 PCOLCE PCP2 PCP4 PCP4L1 PCSK1 PCSK1N PDC PDE10A PDE1A PDE1C PDE4B PDE5A PDE6A PDE6B PDE6G PDE6H PDGFRA PDGFRB PDIA4 PDIA6 PDLIM1 PDLIM3 PDLIM4 PDPN PDYN PEBP1 PEBP4 PECAM1 PEG10 PEG3 PENK PER1 PER3 PEX5L PF4 PFKFB2 PFKP PGF PGK1 PGM5 PGRMC1 PGRMC2 PHGDH PHGR1 PHLDA1 PHPT1 PI3 PIGR PIK3R1 PIM1 PJA2 PKD2L1 PKIA PKN2 PKP1 PKP4 PLA2G4C PLA2G7 PLAAT1 PLAC8 PLAC9 PLAT PLAU PLAUR PLCB4 PLCXD2 PLD4 PLEK PLEKHB1 PLIN2 PLK1 PLOD1 PLOD2 PLPPR1 PLS1 PLS3 PLSCR4 PLVAP PLXDC1 PLXNA2 PLXNA4 PM20D2 PMAIP1 PMEL PMEPA1 PMP2 PMP22 PNCK PNISR PNP PNRC2 PODXL POLR2K POU3F1 POU3F2 PPA1 PPARA PPDPF PPEF2 PPFIA2 PPIB PPM1J PPP1CB PPP1R14A PPP1R14C PPP1R15A PPP1R17 PPP1R18 PPP1R1A PPP2R2B PPP3CA PPP3R1 PRAP1 PRC1 PRDM13 PRDM8 PRDX1 PRDX6 PRELP PRICKLE1 PRKCB PRMT9 PROM1 PRPH2 PRR35 PRR5 PRRG1 PRSS23 PRSS35 PRSS56 PRSS57 PRUNE2 PRXL2A PSAP PSAT1 PSD3 PSIP1 PSME1 PSRC1 PTER PTGES PTGS1 PTGS2 PTH2 PTHLH PTMA PTN PTPRC PTPRF PTPRG PTPRK PTPRM PTPRO PTPRR PTPRS PTPRT PTPRU PTPRZ1 PVALB PXDNL PYCARD PZP QDPR RAB13 RAB30 RAB3B RAB3IP RAB41 RAB6B RABL3 RAC2 RALGPS2 RALYL RAMP1 RAMP3 RAP1GAP RASD1 RASGEF1B RASGEF1C RASGRF1 RASGRP2 RASL11B RASSF2 RAX RBBP8 RBFOX1 RBFOX2 RBP1 RBP3 RBP4 RCAN1 RCAN2 RCBTB1 RD3L RDH10 RDH11 RDH12 RDH8 RDM1 REEP6 RELN REP15 REPS2 RERGL RET RETN REV3L REXO5 RGR RGS1 RGS16 RGS2 RGS20 RGS4 RGS5 RGS7BP RGS8 RGS9 RHCG RHEB RHOBTB3 RHOC RHOT2 RIMS1 RIOK3 RIT2 RLBP1 RLF RNASE1 RNASE6 RND3 RNF145 RNF152 RNF187 RNPC3 ROBO2 ROMO1 RP1 RP1L1 RPGRIP1 RPH3A RPH3AL RPL10 RPL11 RPL13 RPL13A RPL14 RPL15 RPL18 RPL18A RPL19 RPL21 RPL22 RPL23A RPL24 RPL29 RPL3 RPL32 RPL34 RPL35 RPL37 RPL37A RPL38 RPL39 RPL41 RPL5 RPL6 RPL8 RPL9 RPLP1 RPRM RPS10 RPS12 RPS14 RPS17 RPS18 RPS19 RPS2 RPS20 RPS21 RPS23 RPS24 RPS25 RPS26 RPS27 RPS27A RPS29 RPS5 RPS6 RPS7 RPS8 RPSA RRAD RRBP1 RRM2 RRP1B RS1 RSKR RSPO3 RSU1 RTBDN RTN1 RTN3 RUNX1T1 RWDD1 RXRG RYR2 RYR3 S100A1 S100A10 S100A11 S100A13 S100A14 S100A16 S100A2 S100A4 S100A6 S100A8 S100B S100P SAG SALL3 SAMD15 SAMD5 SAMD7 SAMSN1 SAP30 SASH1 SAT1 SCAMP1 SCARB1 SCD SCD5 SCG2 SCG5 SCGB1D4 SCHIP1 SCN1A SCN2A SCN3A SCRG1 SCT SDC4 SDCBP SDHC SEC22B SEMA3C SEMA3E SEMA4B SEMA5A SEMA6A SEPTIN5 SERF2 SERINC1 SERINC4 SERINC5 SERPINA1 SERPINA3 SERPINE1 SERPINF1 SERPINH1 SERPINI1 SERTAD1 SERTM1 SESN2 SFN SFRP1 SFRP2 SFRP4 SFRP5 SGIP1 SGK1 SGO1 SGO2 SH2D4A SH3BGRL SH3GL2 SHISA2 SHISA4 SHISA8 SHMT2 SHROOM3 SIAH3 SIK2 SIX3 SIX6 SKAP1 SKAP2 SKP1 SLA SLC12A1 SLC12A2 SLC13A4 SLC16A1 SLC17A4 SLC17A6 SLC17A7 SLC17A8 SLC18A2 SLC1A2 SLC1A3 SLC1A7 SLC22A17 SLC23A2 SLC24A1 SLC24A2 SLC24A4 SLC26A3 SLC26A7 SLC28A1 SLC2A1 SLC2A11 SLC2A3 SLC32A1 SLC38A1 SLC39A12 SLC39A5 SLC3A2 SLC40A1 SLC4A10 SLC4A5 SLC4A7 SLC51B SLC6A1 SLC6A6 SLC6A9 SLC7A14 SLC8A1 SLCO1A2 SLCO2B1 SLF1 SLIT2 SLITRK1 SLITRK2 SLITRK3 SLITRK5 SLITRK6 SMDT1 SMIM22 SMIM24 SMIM5 SMOC2 SMTN SMURF2 SNAP25 SNAPC1 SNCA SNCB SNCG SND1 SNRPG SNTG2 SNX29 SOCS3 SOD3 SORBS2 SORCS2 SOSTDC1 SOX13 SOX17 SOX21 SOX4 SOX8 SOX9 SPAG1 SPAG4 SPAG6 SPARC SPARCL1 SPATS2L SPCS1 SPHK1 SPHKAP SPINK1 SPINK2 SPINK4 SPNS3 SPOCD1 SPOCK1 SPOCK3 SPON1 SPON2 SPP1 SPRY1 SPRY2 SPTBN1 SPTBN5 SQSTM1 SRGAP2 SRGN SRI SRL SRP14 SRPRB SRRM2 SRRM3 SRRM4 SRSF5 SSR3 SSTR3 SSTR5 SSX2IP ST18 ST3GAL4 ST3GAL5 ST6GALNAC5 STAB1 STAC2 STC1 STMN1 STMN2 STMN4 STOM STON2 STX3 STXBP2 STXBP5L SUCNR1 SULT1C4 SUSD3 SV2B SVOP SYCE1L SYCP2 SYNDIG1 SYNDIG1L SYNE1 SYNE2 SYNPR SYP SYT1 SYT10 SYT13 SYT16 SYT3 SYT4 SYT6 TAC1 TACR3 TAFA3 TAFA4 TAGLN TAGLN2 TAGLN3 TANC2 TAPT1 TAX1BP1 TBC1D10A TBC1D31 TBX2 TBX3 TCAF1 TCEAL1 TCERG1L TCF21 TCF4 TDRD7 TEKT1 TEKT3 TENM2 TENM3 TENT5A TESC TF TFAP2A TFAP2B TFAP2C TFF1 TFF3 TGFB2 TGFBI TGFBR3 TGIF1 THBS1 THRA THRB THRSP THSD7A THSD7B THY1 TIMELESS TIMP1 TIMP3 TIPE2 TJP2 TKT TLCD2 TLE1 TLE4 TLL1 TM4SF5 TMA7 TMC5 TMEFF2 TMEM100 TMEM131L TMEM132A TMEM132D TMEM145 TMEM176A TMEM176B TMEM178A TMEM215 TMEM237 TMEM38B TMEM45A TMEM97 TMOD1 TMPRSS2 TMSB10 TMSB4X TMT1A TMT1B TNC TNFAIP3 TNFRSF12A TNFRSF18 TNFSF10 TNNI1 TNNT1 TNNT2 TNR TNRC6B TNRC6C TOB1 TOB2 TOMM20 TOMM7 TOP2A TOPORS TOX3 TP53BP2 TPH1 TPM1 TPM2 TPM4 TPPP3 TPT1 TPX2 TRA2A TRA2B TRDN TREM2 TRH TRIB3 TRIM13 TRIM31 TRIM36 TRIM59 TRNP1 TRPM1 TRPM3 TSC22D1 TSC22D4 TSHB TSHZ2 TSPAN10 TSPAN8 TSPYL1 TSPYL2 TSPYL4 TSTD1 TTC9B TTF1 TTN TTR TTYH1 TUBA1A TUBA1B TUBA1C TUBB TUBB2B TUBB3 TUBB4B TXNIP TYMS TYROBP TYRP1 UACA UBA52 UBAP1L UBC UBE2D1 UBE2S UBL5 UNC119 UNC13B UPB1 UQCRQ USH2A USP12 USP16 USP2 VAMP2 VAMP8 VASH1 VAT1L VAV3 VAX2 VCAM1 VDAC1 VEGFA VGF VGLL4 VIM VIPR1 VIPR2 VKORC1 VMAC VOPP1 VPS36 VSIG2 VSIG4 VSNL1 VSTM2A VSTM2B VSX1 VSX2 VTN VWA8 VWC2 VWF VXN WAPL WASF2 WFDC1 WIF1 WLS WNT10A WNT5A WSB1 WWC1 WWTR1 XIAP YBX1 YPEL2 YTHDC1 YWHAG YWHAH ZBTB16 ZBTB18 ZBTB20 ZBTB37 ZCCHC12 ZDHHC2 ZFHX4 ZFP36 ZFP36L1 ZFP36L2 ZG16 ZGRF1 ZIC1 ZIC2 ZIC5 ZMYND19 ZNF319 ZNF331 ZNF366 ZNF385B ZNF503 ZNF589 ZNF804A ZNF804B ZNRF1 ZPBP

Column: media-3.xlsx-S25-Table_S25_Overlapping_genes_between_human-enriched_genes_from_retinal_organoids_and_zebrafish_RGC_and_RPE
Genes (69): ABCA4 ANKRD33 ANXA2 ARR3 ASIC4 BRINP3 C1QL1 C1S C3 CABP1 CACNA2D1 CCND1 CNN3 CNTN4 CRB2 CRISPLD1 CXCL12 DCBLD2 EGR4 ERBB4 FGFR1 GABRA3 GADD45A GADD45B GADD45G GFRA1 GJD2 GPNMB GRM3 GRM5 GRM6 GUCY2D H2AC15 ITGB1 MASP1 MEIS2 MMP10 MRC1 NRN1 ONECUT2 OPRL1 PATJ PDC PDE1A PLPPR1 PLXDC1 PLXNA2 PMEL PRKCB PTPRG PVALB RAB6B RASSF2 RDH10 RGS4 RRM2 S100A13 SEMA3E SLC24A1 SLIT2 SOX21 SOX4 SPTBN1 SYT1 TENT5A TNNT2 TPH1 TPPP3 WNT10A
